Paper: PMC9569955
Gene lists read by software from the paper's tables and supplementary files (Rummagene). Names were converted to human gene symbols, whatever the organism studied; row order is not kept.

Column: ijms-23-11588.nxml--Gene_Symbol
Caption: and ZNF598, were repeatedly found in the proximity of STAU155 with significant peptide counts (**Table 2**)  List of E3 ubiquitin ligases in the proximity of STAU155. Total spectrum count in different conditionsCul4BRBBP6TRIP12TRIM25TRIM56SMURF2ZNF598CDC20CDH1
Genes (16): GPR83 CTAGE8 KBTBD13 MCHR2 ABCC11 CTAGE4 CTAGE9 ABCF1 STAU1 OMD UBE2F ADGRG1 PRRC1 VCAM1 MAP4K1 LINGO4

Column: ijms-23-11588.nxml--Unnamed_0
Genes (8): ZNF598 RBBP6 TRIM56 CDC20 TRIM25 SMURF2 TRIP12 CDH1
